Paper: PMC9022281
Gene lists read by software from the paper's tables and supplementary files (Rummagene). Names were converted to human gene symbols, whatever the organism studied; row order is not kept.

Column: 12967_2022_Article_3377.nxml--Gene
Caption: biomarkers that provided strong evidence of associations [P < 8.224 × 10–5 (0.05/608)] (Table **3**)  Candidate genes identified by Mendelian randomization, Bayesian colocalization and Steiger filtering analysis in brainALDH2–ICA1L*HDAC9HECTD4CARFADRB1NBEAL1
Genes (6): ADRB1, ALDH2, CARF, HDAC9, HECTD4, NBEAL1

Column: 12967_2022_3377_MOESM1_ESM.xlsx-Table_S11-Table_S11_MR_resluts_of_brain_pQTL_and_any_stroke; 12967_2022_3377_MOESM1_ESM.xlsx-Table_S12-Table_S12_MR_resluts_of_brain_pQTL_and_any_ischemic_stroke; 12967_2022_3377_MOESM1_ESM.xlsx-Table_S13-Table_S13_MR_resluts_of_brain_pQTL_and_large-artery_atherosclerotic_stroke; 12967_2022_3377_MOESM1_ESM.xlsx-Table_S14-Table_S14_MR_resluts_of_brain_pQTL_and_cardioembolic_stroke; 12967_2022_3377_MOESM1_ESM.xlsx-Table_S15-Table_S15_MR_resluts_of_brain_pQTL_and_small-vessel_stroke
Caption: stroke (Bonferroni-corrected threshold of P < 0.05/number of genes analyzed) (Fig. 2 and Table **1**)  Additional file 1: Supplementary Tables 1–32
Genes (572): AACS, AAMDC, AARS2, ABCA5, ABCB8, ABCG2, ABHD10, ABHD11, ABHD12, ACADM, ACADS, ACE, ACO1, ACOT1, ACOT11, ACOT2, ACOT7, ACOT8, ACOX3, ACP1, ACTR1B, ACY3, ACYP1, ADA, ADCK1, ADH5, ADHFE1, ADO, ADSL, AGL, AK3, AK5, AKR1A1, AKR7A2, ALDH16A1, ALDH18A1, ALDH1A3, ALDH1B1, ALDH2, ALDH4A1, ALDH5A1, ALDH9A1, ALKBH7, AMACR, AMPD3, AMZ2, ANKMY2, ANO5, ANXA11, ANXA5, ANXA6, AP5M1, APIP, APOL2, APRT, ARB2A, ARHGAP25, ARHGEF37, ARL2BP, ARMC10, ARSA, ARSB, ASL, ASPHD1, ASRGL1, ASS1, ATE1, ATG7, ATIC, ATP13A1, ATP1B3, AUH, BAIAP3, BBOX1, BCAN, BCL2L13, BDH1, BHMT, BKGD, BLVRA, BNIP1, BOLA1, BPHL, BTN2A1, BTN2A2, C15orf40, C2CD2L, C2orf69, C2orf76, CA4, CAB39L, CALCOCO1, CALU, CAMLG, CAND2, CAPG, CARS2, CAST, CBR3, CBR4, CCDC127, CCDC91, CCDC92, CD200, CD274, CD38, CD82, CDH13, CES1, CFHR1, CHCHD6, CHL1, CISD2, CISD3, CKAP4, CLGN, CLYBL, CMC2, CMPK1, CNNM2, CNPY2, CNTN5, COA6, COMT, COMTD1, COQ3, COQ5, COQ6, COQ7, COQ9, CORO1C, CPNE1, CPNE3, CPOX, CPT2, CPVL, CRTAC1, CRYZ, CSDC2, CTSB, CTSH, CWF19L1, CYB5R3, CYBRD1, CYSTM1, CZIB, D2HGDH, DARS2, DBNL, DBT, DCAF6, DCC, DCK, DDT, DDTL, DECR1, DECR2, DEPTOR, DGKQ, DHODH, DHRS1, DHRS11, DHRS4, DHRS4L2, DHRS7, DHTKD1, DISP2, DMAC2L, DNAJA4, DNM3, DPP10, DPP3, DPP7, DPYSL4, DPYSL5, DUSP23, EARS2, ECH1, ECHS1, ECI1, ECI2, ELAPOR1, EML2, ENPP4, EPHX2, EPS8L2, ERAP1, ERLIN1, ESD, ETHE1, FAAH, FABP1, FAH, FAM114A2, FAM120B, FAM162B, FAM171A1, FAM185A, FAM221A, FARP2, FARSB, FAS, FASTKD4, FASTKD5, FCGBP, FDPS, FDXR, FECH, FLOT2, FN3KRP, FUCA2, FXN, GAA, GALC, GALM, GALT, GART, GBA2, GCAT, GCDH, GDPD1, GDPGP1, GFM2, GFRA1, GGCT, GIMAP4, GLB1, GLRX5, GMPPB, GNA12, GNB1L, GNG8, GOLGA3, GOPC, GOT2, GPD1L, GPNMB, GPRIN3, GPSM1, GPX1, GPX4, GRID1, GRWD1, GSTM1, GSTM2, GSTM3, GSTM5, GSTO1, GSTP1, GSTT1, GSTT2, GSTZ1, GTPBP10, GUF1, HAGH, HBG2, HBS1L, HDDC2, HDHD3, HEBP1, HEMK2, HEXB, HHATL, HIBADH, HIBCH, HINT1, HMBS, HMGCL, HNMT, HSD17B12, HSD17B4, HSDL2, HYI, ICA1L, IDH3A, IDUA, IFIT5, IFT27, INPP1, ITPA, JAM2, JMJD7, KCNJ9, KHK, KIF21B, L2HGDH, L3HYPDH, LACTB, LACTB2, LARS1, LARS2, LCLAT1, LGALS3, LIN7A, LMAN1, LMBRD1, LONP1, LPCAT2, LRPAP1, LRPPRC, LRRC40, LSP1, LSS, LXN, LY6H, LYPLAL1, LYRM2, LYRM4, LYRM9, LZTFL1, MADD, MAN2B2, MAN2C1, MAP1S, MAP6, MBLAC1, MCCC1, MCEE, MCTP1, ME1, MECR, MGMT, MGST1, MICAL1, MIF, MIMS2, MIPEP, MISO1, MKRN1, MKRN2, MLYCD, MMAA, MMAB, MMUT, MOCS2, MPI, MPZ, MRI1, MRPL10, MRS2, MTAP, MTHFR, MTPAP, MTRF1L, MVD, MYO6, MYOM2, NAAA, NANS, NDUFA6, NDUFAF1, NDUFAF2, NDUFB9, NECAB2, NFXL1, NIPSNAP3B, NIT1, NIT2, NME1, NME7, NMNAT3, NMRAL1, NOPCHAP1, NQO1, NQO2, NT5C1A, NT5DC3, NT5E, NTPCR, NUDCD1, NUDCD3, NUDT16, NUDT19, NUDT2, NUDT6, OSCP1, OXNAD1, P2RX7, PACSIN2, PANK2, PANK4, PARL, PBLD, PCMT1, PDF, PDIA4, PDLIM2, PDLIM4, PEPD, PFAS, PFKL, PFKM, PGAM2, PGM1, PGM2, PGM3, PGS1, PHYHD1, PI16, PIP4K2A, PIP5KL1, PITRM1, PLA2G4C, PLCG1, PLCL1, PLEKHA2, PLSCR4, PMM2, PNPO, PPA2, PPAT, PPID, PPIL1, PPIL3, PPOX, PPP2R5C, PPP3CC, PRKG1, PRODH, PRTFDC1, PSAT1, PSMB3, PSMB4, PSMD5, PSMD9, PTER, PTGR1, PTGR2, PTGR3, QNG1, QPRT, QRSL1, RAB27B, RAB37, RAB3D, RABEP1, RASA1, RASA2, RBBP9, RCN1, RCSD1, RELCH, RETSAT, RFT1, RGS6, RHOT2, RIPK2, RLBP1, RMND1, RNF141, RNH1, RNPEP, RPE, RRM2B, RTF2, S100A13, SAMD4A, SAMM50, SARM1, SAT2, SCFD1, SCLY, SCO2, SCRG1, SCRN2, SCRN3, SDR39U1, SEC23IP, SELENBP1, SENP8, SERPINB9, SFXN3, SFXN4, SFXN5, SGTB, SH3PXD2B, SHMT1, SHPK, SIDT1, SIRPA, SIRT5, SLC14A1, SLC15A2, SLC16A7, SLC1A4, SLC20A2, SLC25A12, SLC25A24, SLC2A11, SLC2A8, SLC6A17, SLC7A8, SNCG, SNX15, SNX32, SOD3, SPAG7, SPATA20, SPRYD4, SRR, SRSF9, STARD5, STXBP6, SULT1A1, SULT1A2, SURF1, SUSD5, SWAP70, SYN3, SYNM, TAMM41, TARS3, TATDN3, TBC1D1, TBC1D13, TBC1D9B, TBCC, TBCD, TDRD7, TECPR1, TESC, TFG, THEM4, THEMIS, THG1L, THNSL2, TIMM21, TIMM44, TIPRL, TKT, TMA16, TMED8, TMEM106B, TOM1L2, TP53I3, TPD52L1, TPMT, TRAP1, TRIM25, TRIM47, TRIM65, TRMT61B, TRNT1, TRPV2, TSFM, TSTD1, TTC38, TTC5, TTLL12, TXN, TXNRD2, TYK2, UAP1L1, UCHL3, ULK3, UMPS, UPF3A, UQCR10, UROS, VAPB, VIPAS39, VPS13C, VPS36, VWA5A, VWA8, WARS2, WDSUB1, WIPF3, WIPI1, WWOX, YARS2, ZMPSTE24

Column: 12967_2022_3377_MOESM1_ESM.xlsx-Table_S22-Table_S22_MR_resluts_of_blood_proteins_in_AGES_project_and_any_stroke; 12967_2022_3377_MOESM1_ESM.xlsx-Table_S26-Table_S26_MR_resluts_of_blood_proteins_in_AGES_project_and_small-vessel_stroke
Caption: stroke (Bonferroni-corrected threshold of P < 0.05/number of genes analyzed) (Fig. 2 and Table **1**)  Additional file 1: Supplementary Tables 1–32
Genes (736): ABO, ACE, ACHE, ACP1, ACP5, ACP6, ADA2, ADAM12, ADAM19, ADAM22, ADAM23, ADAMTS13, ADAMTS5, ADGRE2, ADGRF5, ADH4, ADH5, ADH7, ADIPOQ, AFM, AFP, AGRP, AGT, AHSG, AKR1A1, AKR1B1, AKR7A2, ALDH3A1, ALOX15B, ALPG, ALPP, AMY1A, AMY2B, ANG, ANGPT1, ANGPTL1, ANGPTL3, ANXA2, AOC1, AP1G2, APCS, APLP2, APMAP, APOA1, APOA5, APOB, APOBEC3G, APOE, APOF, APOH, APOL1, ARL3, ART3, ART4, ASAH2, ASIP, ASPH, ASPN, ATF6B, ATP1B2, AZU1, B3GALT6, B3GAT3, B3GLCT, B3GNT8, B4GALT2, B4GALT6, BCAN, BCHE, BDNF, BOC, BPI, BPIFA2, BPIFB1, BPNT2, BST1, BTD, BTNL8, C1QC, C1QL1, C1QTNF3, C1QTNF5, C1R, C1RL, C2, C3, C4BPA, C5, C7, C8G, C9, CA1, CA10, CA3, CA6, CA8, CACNA2D3, CALCOCO2, CAPG, CAT, CBLN1, CBR1, CBR3, CCDC126, CCL14, CCL15, CCL16, CCL17, CCL18, CCL21, CCL23, CCL25, CCL27, CCL3, CCL3L1, CCL4L1, CCL5, CCL7, CCL8, CCN2, CCN4, CCN5, CD109, CD14, CD177, CD200, CD200R1, CD209, CD274, CD300A, CD300E, CD33, CD48, CD55, CD59, CD5L, CD7, CD8A, CDCP1, CDH11, CDNF, CDON, CEL, CFB, CFH, CFHR1, CFHR4, CFHR5, CFI, CHGA, CHI3L1, CHI3L2, CHIT1, CHL1, CHRDL2, CHST1, CHST11, CHST12, CHST9, CKM, CLEC12A, CLEC1B, CLEC3B, CLEC4C, CLIC5, CLMP, CLN5, CLPS, CNDP1, CNP, CNTFR, CNTN1, CNTN2, CNTN4, CNTN5, CNTNAP2, COCH, COL11A2, COL15A1, COL18A1, COL6A1, COLEC11, COLEC12, CPA4, CPB1, CPB2, CPNE1, CPQ, CPXM1, CPZ, CREB3L4, CREG1, CRELD1, CRHBP, CRIPTO, CRISP2, CRLF1, CROT, CRP, CRTAC1, CRTAM, CRYZ, CSGALNACT2, CSK, CST1, CST2, CST3, CST4, CST5, CST6, CST7, CTRB1, CTRB2, CTSB, CTSC, CTSD, CTSF, CTSH, CTSS, CTSZ, CXCL11, CXCL16, CXCL5, CYB5D2, CYTL1, DBNL, DCBLD2, DEFB1, DKK1, DKK2, DKK3, DLK1, DNAJB11, DNER, DPEP1, DPP7, DPT, DSG2, DUT, DYNLL2, EBI3, ECH1, ECM1, EDAR, EFEMP1, EGF, EMILIN3, ENDOU, ENG, ENPP5, ENPP7, ENTPD1, ENTPD5, EPHA1, EPHB2, EPHB6, ERAP1, ERAP2, ESAM, EVA1C, F11, F13B, F7, FABP1, FAH, FAM151A, FAM171B, FAM177A1, FAM3B, FAM3D, FAS, FCGR2A, FCGR2B, FCGR3B, FCN1, FCN2, FCN3, FCRL1, FCRL3, FCRL4, FETUB, FGF7, FGFBP3, FGFR3, FGL1, FHIT, FKBP7, FLRT2, FLRT3, FLT4, FMOD, FN1, FOLH1, FRZB, FSTL1, FTCD, FUT3, FUT5, FUT8, GAA, GABARAPL2, GALNT16, GDF15, GDI2, GFRA1, GFRA2, GFRAL, GGH, GHR, GKN2, GLCE, GLO1, GLTPD2, GNLY, GNMT, GNPNAT1, GNPTG, GOLM1, GP1BA, GP6, GPC5, GPNMB, GRAMD1C, GSN, GSTM3, GSTO1, GXYLT1, GZMB, H6PD, HAVCR1, HAVCR2, HBZ, HDGF, HDHD2, HGFAC, HIBCH, HP, HPSE, HRG, HSD17B14, HSP90B1, HSPA1A, HSPB1, ICAM1, ICAM5, ICOSLG, IDUA, IFNAR1, IFNLR1, IGDCC4, IGF2R, IGFBP3, IGFBP5, IGFBP7, IGFLR1, IGLL1, IL10RB, IL11RA, IL12B, IL12RB2, IL15RA, IL16, IL17RD, IL18R1, IL1R1, IL1R2, IL1RAP, IL23R, IL27RA, IL33R, IL36R, IL5RA, IL6R, IL6ST, IL7, IL7R, INPP5B, ISG15, ISLR2, ITIH1, ITIH2, ITIH3, ITIH5, JAM3, JAML, KDR, KIAA1549L, KIAA2013, KLK10, KLK11, KLK13, KLK14, KLK7, KLK8, KLKB1, KLRB1, KNG1, KYNU, LAG3, LAMC2, LBP, LCT, LEAP2, LECT2, LEPR, LGALS2, LGALS3, LGALS3BP, LGALS4, LGALS9, LGMN, LHB, LILRA3, LILRA4, LILRA5, LILRA6, LILRB1, LILRB2, LILRB5, LIPN, LMAN2L, LMNB1, LPO, LRIG3, LRP11, LRP12, LRP8, LRRC15, LRRC4C, LSAMP, LTF, LY9, LYVE1, LYZ, MAN1A2, MAN1C1, MAN2B2, MANBA, MANEA, MANF, MANSC1, MANSC4, MAPK13, MASP1, MATN4, MBL2, MDH1, METTL24, MFAP2, MFGE8, MGAT4B, MGP, MIA, MICA, MICB, MIF, MINPP1, MLN, MMP1, MMP10, MMP12, MMP3, MMP7, MMP8, MMP9, MPO, MSMB, MST1, MTHFS, MXRA7, NAAA, NADK, NAGK, NAGPA, NCAM1, NCAM2, NCR1, NCR3, NEGR1, NELL1, NEO1, NFASC, NID1, NID2, NLGN2, NMB, NME2, NPNT, NPPB, NPTX1, NPTXR, NPW, NQO1, NQO2, NRP1, NRXN3, NT5C, NTM, NTN1, NTN4, NTNG1, NTRK3, NUDT9, OAF, OBP2B, OLA1, OLFM1, OLFM2, OSCAR, OXT, PAM, PCBD1, PCDH9, PCOLCE, PCOLCE2, PCSK1, PCSK7, PCYOX1, PDCD1LG2, PDCD5, PDGFD, PDGFRB, PDIA3, PDIA5, PDLIM4, PDXK, PEAR1, PEBP1, PENK, PF4V1, PGLYRP1, PGLYRP2, PI3, PILRA, PIP, PKDCC, PLA2G2A, PLAT, PLAU, PLAUR, PLEKHA7, PLG, PLXNA1, PLXNB2, PLXNC1, PMEL, PNLIPRP1, PNLIPRP2, PNP, POFUT1, POFUT3, POGLUT1, POGLUT3, POMGNT2, POSTN, PPID, PPIL1, PPT1, PRCP, PRDX6, PREP, PROC, PROK2, PRSS22, PRSS57, PSAP, PSAPL1, PSG3, PSG4, PSG5, PSMB1, PTGDS, PTGFRN, PTGR1, PTPRU, PXDN, PYY, PZP, QDPR, QPCT, QPCTL, QSOX1, RAB6B, RARRES1, RARRES2, RBP4, RECQL, REG1A, REG3G, REG4, RELT, RET, RGMA, RIDA, RNASE1, RNASE2, RNASE3, RNASE4, RNASE6, RNPEP, ROR1, RPN1, RRM2B, RSPO3, RSPO4, RTN4R, S100A12, S100A7, SAA1, SCARA5, SCARF1, SCG3, SCUBE1, SECTM1, SELL, SELP, SELPLG, SEMA3E, SEMA3G, SEMA4C, SEMA4D, SEMA5A, SERPINA1, SERPINA10, SERPINA11, SERPINA12, SERPINA3, SERPINA4, SERPINE2, SERPINF1, SERPING1, SFRP4, SFTPB, SHANK3, SHBG, SHMT1, SIGLEC12, SIGLEC14, SIGLEC6, SIGLEC7, SIGLEC9, SIRPA, SIRPB1, SIRPG, SLAMF7, SLITRK3, SMOC1, SMPD1, SMPDL3A, SNCA, SOD3, SPARCL1, SPATA20, SPINK1, SPINK2, SPINK5, SPINK6, SPINT2, SPINT3, SPOCK2, SPOCK3, SPON1, SPON2, ST3GAL1, ST3GAL6, SULT2A1, SVEP1, SWAP70, SYT11, TAPBP, TAPBPL, TBCE, TCN1, TCN2, TEK, TF, TFF1, TGFB1, TGFBI, THBS2, THBS4, TIE1, TIMP2, TIMP3, TIMP4, TIRAP, TMEM106B, TMEM132A, TMEM132C, TMEM132D, TMEM190, TNC, TNFAIP6, TNFRSF10B, TNFRSF11A, TNFRSF19, TNFRSF6B, TNFSF12, TNFSF14, TNXB, TPI1, TPSAB1, TPST1, TPST2, TREM1, TREM2, TREML1, TREML2, TXNDC15, TXNDC5, TYMP, TYRO3, UBASH3B, UGT1A6, ULBP3, UNC5C, UNC5D, UROS, UST, UXS1, VAV1, VEGFA, VEGFC, VIT, VSIR, VWA2, VWC2, VWF, WARS1, WFDC1, WFDC5, WFIKKN1, WFIKKN2, XXYLT1, YWHAB, ZG16B

Column: 12967_2022_3377_MOESM1_ESM.xlsx-Table_S23-Table_S23_MR_resluts_of_blood_proteins_in_AGES_project_and_any_ischemic_stroke
Caption: stroke (Bonferroni-corrected threshold of P < 0.05/number of genes analyzed) (Fig. 2 and Table **1**)  Additional file 1: Supplementary Tables 1–32
Genes (737): ABO, ACE, ACHE, ACP1, ACP5, ACP6, ADA2, ADAM12, ADAM19, ADAM22, ADAM23, ADAMTS13, ADAMTS5, ADGRE2, ADGRF5, ADH4, ADH5, ADH7, ADIPOQ, AFM, AFP, AGRP, AGT, AHSG, AKR1A1, AKR1B1, AKR7A2, ALDH3A1, ALOX15B, ALPG, ALPP, AMY1A, AMY2B, ANG, ANGPT1, ANGPTL1, ANGPTL3, ANXA2, AOC1, AP1G2, APCS, APLP2, APMAP, APOA1, APOA5, APOB, APOBEC3G, APOE, APOF, APOH, APOL1, ARL3, ART3, ART4, ASAH2, ASIP, ASPH, ASPN, ATF6B, ATP1B2, AZU1, B3GALT6, B3GAT3, B3GLCT, B3GNT8, B4GALT2, B4GALT6, BCAN, BCHE, BDNF, BOC, BPI, BPIFA2, BPIFB1, BPNT2, BST1, BTD, BTNL8, C1QC, C1QL1, C1QTNF3, C1QTNF5, C1R, C1RL, C1orf56, C2, C3, C4BPA, C5, C7, C8G, C9, CA1, CA10, CA3, CA6, CA8, CACNA2D3, CALCOCO2, CAPG, CAT, CBLN1, CBR1, CBR3, CCDC126, CCL14, CCL15, CCL16, CCL17, CCL18, CCL21, CCL23, CCL25, CCL27, CCL3, CCL3L1, CCL4L1, CCL5, CCL7, CCL8, CCN2, CCN4, CCN5, CD109, CD14, CD177, CD200, CD200R1, CD209, CD274, CD300A, CD300E, CD33, CD48, CD55, CD59, CD5L, CD7, CD8A, CDCP1, CDH11, CDNF, CDON, CEL, CFB, CFH, CFHR1, CFHR4, CFHR5, CFI, CHGA, CHI3L1, CHI3L2, CHIT1, CHL1, CHRDL2, CHST1, CHST11, CHST12, CHST9, CKM, CLEC12A, CLEC1B, CLEC3B, CLEC4C, CLIC5, CLMP, CLN5, CLPS, CNDP1, CNP, CNTFR, CNTN1, CNTN2, CNTN4, CNTN5, CNTNAP2, COCH, COL11A2, COL15A1, COL18A1, COL6A1, COLEC11, COLEC12, CPA4, CPB1, CPB2, CPNE1, CPQ, CPXM1, CPZ, CREB3L4, CREG1, CRELD1, CRHBP, CRIPTO, CRISP2, CRLF1, CROT, CRP, CRTAC1, CRTAM, CRYZ, CSGALNACT2, CSK, CST1, CST2, CST3, CST4, CST5, CST6, CST7, CTRB1, CTRB2, CTSB, CTSC, CTSD, CTSF, CTSH, CTSS, CTSZ, CXCL11, CXCL16, CXCL5, CYB5D2, CYTL1, DBNL, DCBLD2, DEFB1, DKK1, DKK2, DKK3, DLK1, DNAJB11, DNER, DPEP1, DPP7, DPT, DSG2, DUT, DYNLL2, EBI3, ECH1, ECM1, EDAR, EFEMP1, EGF, EMILIN3, ENDOU, ENG, ENPP5, ENPP7, ENTPD1, ENTPD5, EPHA1, EPHB2, EPHB6, ERAP1, ERAP2, ESAM, EVA1C, F11, F13B, F7, FABP1, FAH, FAM151A, FAM171B, FAM177A1, FAM3B, FAM3D, FAS, FCGR2A, FCGR2B, FCGR3B, FCN1, FCN2, FCN3, FCRL1, FCRL3, FCRL4, FETUB, FGF7, FGFBP3, FGFR3, FGL1, FHIT, FKBP7, FLRT2, FLRT3, FLT4, FMOD, FN1, FOLH1, FRZB, FSTL1, FTCD, FUT3, FUT5, FUT8, GAA, GABARAPL2, GALNT16, GDF15, GDI2, GFRA1, GFRA2, GFRAL, GGH, GHR, GKN2, GLCE, GLO1, GLTPD2, GNLY, GNMT, GNPNAT1, GNPTG, GOLM1, GP1BA, GP6, GPC5, GPNMB, GRAMD1C, GSN, GSTM3, GSTO1, GXYLT1, GZMB, H6PD, HAVCR1, HAVCR2, HBZ, HDGF, HDHD2, HGFAC, HIBCH, HP, HPSE, HRG, HSD17B14, HSP90B1, HSPA1A, HSPB1, ICAM1, ICAM5, ICOSLG, IDUA, IFNAR1, IFNLR1, IGDCC4, IGF2R, IGFBP3, IGFBP5, IGFBP7, IGFLR1, IGLL1, IL10RB, IL11RA, IL12B, IL12RB2, IL15RA, IL16, IL17RD, IL18R1, IL1R1, IL1R2, IL1RAP, IL23R, IL27RA, IL33R, IL36R, IL5RA, IL6R, IL6ST, IL7, IL7R, INPP5B, ISG15, ISLR2, ITIH1, ITIH2, ITIH3, ITIH5, JAM3, JAML, KDR, KIAA1549L, KIAA2013, KLK10, KLK11, KLK13, KLK14, KLK7, KLK8, KLKB1, KLRB1, KNG1, KYNU, LAG3, LAMC2, LBP, LCT, LEAP2, LECT2, LEPR, LGALS2, LGALS3, LGALS3BP, LGALS4, LGALS9, LGMN, LHB, LILRA3, LILRA4, LILRA5, LILRA6, LILRB1, LILRB2, LILRB5, LIPN, LMAN2L, LMNB1, LPO, LRIG3, LRP11, LRP12, LRP8, LRRC15, LRRC4C, LSAMP, LTF, LY9, LYVE1, LYZ, MAN1A2, MAN1C1, MAN2B2, MANBA, MANEA, MANF, MANSC1, MANSC4, MAPK13, MASP1, MATN4, MBL2, MDH1, METTL24, MFAP2, MFGE8, MGAT4B, MGP, MIA, MICA, MICB, MIF, MINPP1, MLN, MMP1, MMP10, MMP12, MMP3, MMP7, MMP8, MMP9, MPO, MSMB, MST1, MTHFS, MXRA7, NAAA, NADK, NAGK, NAGPA, NCAM1, NCAM2, NCR1, NCR3, NEGR1, NELL1, NEO1, NFASC, NID1, NID2, NLGN2, NMB, NME2, NPNT, NPPB, NPTX1, NPTXR, NPW, NQO1, NQO2, NRP1, NRXN3, NT5C, NTM, NTN1, NTN4, NTNG1, NTRK3, NUDT9, OAF, OBP2B, OLA1, OLFM1, OLFM2, OSCAR, OXT, PAM, PCBD1, PCDH9, PCOLCE, PCOLCE2, PCSK1, PCSK7, PCYOX1, PDCD1LG2, PDCD5, PDGFD, PDGFRB, PDIA3, PDIA5, PDLIM4, PDXK, PEAR1, PEBP1, PENK, PF4V1, PGLYRP1, PGLYRP2, PI3, PILRA, PIP, PKDCC, PLA2G2A, PLAT, PLAU, PLAUR, PLEKHA7, PLG, PLXNA1, PLXNB2, PLXNC1, PMEL, PNLIPRP1, PNLIPRP2, PNP, POFUT1, POFUT3, POGLUT1, POGLUT3, POMGNT2, POSTN, PPID, PPIL1, PPT1, PRCP, PRDX6, PREP, PROC, PROK2, PRSS22, PRSS57, PSAP, PSAPL1, PSG3, PSG4, PSG5, PSMB1, PTGDS, PTGFRN, PTGR1, PTPRU, PXDN, PYY, PZP, QDPR, QPCT, QPCTL, QSOX1, RAB6B, RARRES1, RARRES2, RBP4, RECQL, REG1A, REG3G, REG4, RELT, RET, RGMA, RIDA, RNASE1, RNASE2, RNASE3, RNASE4, RNASE6, RNPEP, ROR1, RPN1, RRM2B, RSPO3, RSPO4, RTN4R, S100A12, S100A7, SAA1, SCARA5, SCARF1, SCG3, SCUBE1, SECTM1, SELL, SELP, SELPLG, SEMA3E, SEMA3G, SEMA4C, SEMA4D, SEMA5A, SERPINA1, SERPINA10, SERPINA11, SERPINA12, SERPINA3, SERPINA4, SERPINE2, SERPINF1, SERPING1, SFRP4, SFTPB, SHANK3, SHBG, SHMT1, SIGLEC12, SIGLEC14, SIGLEC6, SIGLEC7, SIGLEC9, SIRPA, SIRPB1, SIRPG, SLAMF7, SLITRK3, SMOC1, SMPD1, SMPDL3A, SNCA, SOD3, SPARCL1, SPATA20, SPINK1, SPINK2, SPINK5, SPINK6, SPINT2, SPINT3, SPOCK2, SPOCK3, SPON1, SPON2, ST3GAL1, ST3GAL6, SULT2A1, SVEP1, SWAP70, SYT11, TAPBP, TAPBPL, TBCE, TCN1, TCN2, TEK, TF, TFF1, TGFB1, TGFBI, THBS2, THBS4, TIE1, TIMP2, TIMP3, TIMP4, TIRAP, TMEM106B, TMEM132A, TMEM132C, TMEM132D, TMEM190, TNC, TNFAIP6, TNFRSF10B, TNFRSF11A, TNFRSF19, TNFRSF6B, TNFSF12, TNFSF14, TNXB, TPI1, TPSAB1, TPST1, TPST2, TREM1, TREM2, TREML1, TREML2, TXNDC15, TXNDC5, TYMP, TYRO3, UBASH3B, UGT1A6, ULBP3, UNC5C, UNC5D, UROS, UST, UXS1, VAV1, VEGFA, VEGFC, VIT, VSIR, VWA2, VWC2, VWF, WARS1, WFDC1, WFDC5, WFIKKN1, WFIKKN2, XXYLT1, YWHAB, ZG16B

Column: 12967_2022_3377_MOESM1_ESM.xlsx-Table_S24-Table_S24_MR_resluts_of_blood_proteins_in_AGES_project_and_large-artery_atherosclerotic_stroke
Caption: stroke (Bonferroni-corrected threshold of P < 0.05/number of genes analyzed) (Fig. 2 and Table **1**)  Additional file 1: Supplementary Tables 1–32
Genes (740): ABO, ACE, ACHE, ACP1, ACP5, ACP6, ADA2, ADAM12, ADAM19, ADAM22, ADAM23, ADAMTS13, ADAMTS5, ADGRE2, ADGRF5, ADH4, ADH5, ADH7, ADIPOQ, AFM, AFP, AGRP, AGT, AHSG, AKR1A1, AKR1B1, AKR7A2, ALDH3A1, ALOX15B, ALPG, ALPP, AMY1A, AMY2B, ANG, ANGPT1, ANGPTL1, ANGPTL3, ANXA2, AOC1, AP1G2, APCS, APLP2, APMAP, APOA1, APOA5, APOB, APOBEC3G, APOE, APOF, APOH, APOL1, ARHGAP1, ARL3, ART3, ART4, ASAH2, ASIP, ASPH, ASPN, ATF6B, ATP1B2, AZU1, B3GALT6, B3GAT3, B3GLCT, B3GNT8, B4GALT2, B4GALT6, BCAN, BCHE, BDNF, BOC, BPI, BPIFA2, BPIFB1, BPNT2, BST1, BTD, BTNL8, C1QC, C1QL1, C1QTNF3, C1QTNF5, C1R, C1RL, C1orf56, C2, C3, C4BPA, C5, C7, C8G, C9, CA1, CA10, CA3, CA6, CA8, CACNA2D3, CALCOCO2, CAPG, CAT, CBLN1, CBR1, CBR3, CCDC126, CCL14, CCL15, CCL16, CCL17, CCL18, CCL21, CCL23, CCL25, CCL27, CCL3, CCL3L1, CCL4L1, CCL5, CCL7, CCL8, CCN2, CCN4, CCN5, CD109, CD14, CD177, CD200, CD200R1, CD209, CD274, CD300A, CD300E, CD33, CD48, CD55, CD59, CD5L, CD7, CD8A, CDCP1, CDH11, CDNF, CDON, CEL, CFB, CFH, CFHR1, CFHR4, CFHR5, CFI, CHGA, CHI3L1, CHI3L2, CHIT1, CHL1, CHRDL2, CHST1, CHST11, CHST12, CHST9, CKM, CLEC12A, CLEC1B, CLEC3B, CLEC4C, CLIC5, CLMP, CLN5, CLPS, CNDP1, CNP, CNTFR, CNTN1, CNTN2, CNTN4, CNTN5, CNTNAP2, COCH, COL11A2, COL15A1, COL18A1, COL6A1, COLEC11, COLEC12, CPA4, CPB1, CPB2, CPNE1, CPQ, CPXM1, CPZ, CREB3L4, CREG1, CRELD1, CRHBP, CRIPTO, CRISP2, CRISPLD2, CRLF1, CROT, CRP, CRTAC1, CRTAM, CRYZ, CSGALNACT2, CSK, CST1, CST2, CST3, CST4, CST5, CST7, CTRB1, CTRB2, CTSB, CTSC, CTSD, CTSF, CTSH, CTSS, CTSZ, CXCL11, CXCL16, CXCL5, CYB5D2, CYTL1, DBNL, DCBLD2, DEFB1, DKK1, DKK2, DKK3, DLK1, DNAJB11, DNER, DPEP1, DPP7, DPT, DSG2, DUT, DYNLL2, EBI3, ECH1, ECM1, EDAR, EFEMP1, EGF, EMILIN3, ENDOU, ENG, ENPP5, ENPP7, ENTPD1, ENTPD5, EPHA1, EPHB2, EPHB6, ERAP1, ERAP2, ESAM, EVA1C, F11, F13B, F7, FABP1, FAH, FAM151A, FAM171B, FAM177A1, FAM3B, FAM3D, FAS, FCGR2A, FCGR2B, FCGR3B, FCN1, FCN2, FCN3, FCRL1, FCRL3, FCRL4, FETUB, FGF7, FGFBP3, FGFR3, FGL1, FHIT, FKBP7, FLRT2, FLRT3, FLT4, FMOD, FN1, FOLH1, FRZB, FSTL1, FTCD, FUT3, FUT5, FUT8, GAA, GABARAPL2, GALNT16, GDF15, GDI2, GFRA1, GFRA2, GFRAL, GGH, GHR, GKN2, GLCE, GLO1, GLTPD2, GNLY, GNMT, GNPNAT1, GNPTG, GOLM1, GP1BA, GP6, GPC5, GPNMB, GRAMD1C, GSN, GSTM3, GSTO1, GXYLT1, GZMB, H6PD, HAVCR1, HAVCR2, HBZ, HDGF, HDHD2, HGFAC, HIBCH, HNRNPAB, HP, HPSE, HRG, HSD17B14, HSP90B1, HSPA1A, HSPB1, ICAM1, ICAM5, ICOSLG, IDUA, IFNAR1, IFNLR1, IGDCC4, IGF2R, IGFBP3, IGFBP5, IGFBP7, IGFLR1, IGLL1, IL10RB, IL11RA, IL12B, IL12RB2, IL15RA, IL16, IL17RD, IL18R1, IL1R1, IL1R2, IL1RAP, IL23R, IL27RA, IL33R, IL36R, IL5RA, IL6R, IL6ST, IL7, IL7R, INPP5B, ISG15, ISLR2, ITIH1, ITIH2, ITIH3, ITIH5, JAM3, JAML, KDR, KIAA1549L, KIAA2013, KLK10, KLK11, KLK13, KLK14, KLK7, KLK8, KLKB1, KLRB1, KNG1, KYNU, LAG3, LAMC2, LANCL1, LBP, LCT, LEAP2, LECT2, LEPR, LGALS2, LGALS3, LGALS3BP, LGALS4, LGALS9, LGMN, LHB, LILRA3, LILRA4, LILRA5, LILRA6, LILRB1, LILRB2, LILRB5, LIPN, LMAN2L, LMNB1, LPO, LRIG3, LRP11, LRP12, LRP8, LRRC15, LRRC4C, LSAMP, LTF, LY9, LYVE1, LYZ, MAN1A2, MAN1C1, MAN2B2, MANBA, MANEA, MANF, MANSC1, MANSC4, MAPK13, MASP1, MATN4, MBL2, MDH1, METTL24, MFAP2, MFGE8, MGAT4B, MGP, MIA, MICA, MICB, MIF, MINPP1, MLN, MMP1, MMP10, MMP12, MMP3, MMP7, MMP8, MMP9, MPO, MSMB, MST1, MTHFS, MXRA7, NAAA, NADK, NAGK, NAGPA, NCAM1, NCAM2, NCR1, NCR3, NEGR1, NELL1, NEO1, NFASC, NID1, NID2, NLGN2, NMB, NME2, NPNT, NPPB, NPTX1, NPTXR, NPW, NQO1, NQO2, NRP1, NRXN3, NT5C, NTM, NTN1, NTN4, NTNG1, NTRK3, NUDT9, OAF, OBP2B, OLA1, OLFM1, OLFM2, OSCAR, OXT, PAM, PCBD1, PCDH9, PCOLCE, PCOLCE2, PCSK1, PCSK7, PCYOX1, PDCD1LG2, PDCD5, PDGFD, PDGFRB, PDIA3, PDIA5, PDLIM4, PDXK, PEAR1, PEBP1, PENK, PF4V1, PGLYRP1, PGLYRP2, PI3, PILRA, PIP, PKDCC, PLA2G2A, PLAT, PLAU, PLAUR, PLEKHA7, PLG, PLXNA1, PLXNB2, PLXNC1, PMEL, PNLIPRP1, PNLIPRP2, PNP, POFUT1, POFUT3, POGLUT1, POGLUT3, POMGNT2, POSTN, PPID, PPIL1, PPT1, PRCP, PRDX6, PREP, PROC, PROK2, PRSS22, PRSS57, PSAP, PSAPL1, PSG3, PSG4, PSG5, PSMB1, PTGDS, PTGFRN, PTGR1, PTPRU, PXDN, PYY, PZP, QDPR, QPCT, QPCTL, QSOX1, RAB6B, RARRES1, RARRES2, RBP4, RECQL, REG1A, REG3G, REG4, RELT, RET, RGMA, RIDA, RNASE1, RNASE2, RNASE3, RNASE4, RNASE6, RNPEP, ROR1, RPN1, RRM2B, RSPO3, RSPO4, RTN4R, S100A12, S100A7, SAA1, SCARA5, SCARF1, SCG3, SCUBE1, SECTM1, SELL, SELP, SELPLG, SEMA3E, SEMA3G, SEMA4C, SEMA4D, SEMA5A, SERPINA1, SERPINA10, SERPINA11, SERPINA12, SERPINA3, SERPINA4, SERPINE2, SERPINF1, SERPING1, SFRP4, SFTPB, SHANK3, SHBG, SHMT1, SIGLEC12, SIGLEC14, SIGLEC6, SIGLEC7, SIGLEC9, SIRPA, SIRPB1, SIRPG, SLAMF7, SLITRK3, SMOC1, SMPD1, SMPDL3A, SNCA, SOD3, SPARCL1, SPATA20, SPINK1, SPINK2, SPINK5, SPINK6, SPINT2, SPINT3, SPOCK2, SPOCK3, SPON1, SPON2, ST3GAL1, ST3GAL6, SULT2A1, SVEP1, SWAP70, SYT11, TAPBP, TAPBPL, TBCE, TCN1, TCN2, TEK, TF, TFF1, TGFB1, TGFBI, THBS2, THBS4, TIE1, TIMP2, TIMP3, TIMP4, TIRAP, TMEM106B, TMEM132A, TMEM132C, TMEM132D, TMEM190, TNC, TNFAIP6, TNFRSF10B, TNFRSF11A, TNFRSF19, TNFRSF6B, TNFSF12, TNFSF14, TNXB, TPI1, TPSAB1, TPST1, TPST2, TREM1, TREM2, TREML1, TREML2, TXNDC15, TXNDC5, TYMP, TYRO3, UBASH3B, UGT1A6, ULBP3, UNC5C, UNC5D, UROS, UST, UXS1, VAV1, VEGFA, VEGFC, VIT, VSIR, VWA2, VWC2, VWF, WARS1, WFDC1, WFDC5, WFIKKN1, WFIKKN2, XXYLT1, YWHAB, ZG16B

Column: 12967_2022_3377_MOESM1_ESM.xlsx-Table_S25-Table_S25_MR_resluts_of_blood_proteins_in_AGES_project_and_cardioembolic_stroke
Caption: stroke (Bonferroni-corrected threshold of P < 0.05/number of genes analyzed) (Fig. 2 and Table **1**)  Additional file 1: Supplementary Tables 1–32
Genes (735): ABO, ACE, ACHE, ACP1, ACP5, ACP6, ADA2, ADAM12, ADAM19, ADAM22, ADAM23, ADAMTS13, ADAMTS5, ADGRE2, ADGRF5, ADH4, ADH5, ADH7, ADIPOQ, AFM, AFP, AGRP, AGT, AHSG, AKR1A1, AKR1B1, AKR7A2, ALDH3A1, ALOX15B, ALPG, ALPP, AMY1A, AMY2B, ANG, ANGPT1, ANGPTL1, ANGPTL3, ANXA2, AOC1, AP1G2, APCS, APLP2, APMAP, APOA1, APOA5, APOB, APOBEC3G, APOE, APOF, APOH, APOL1, ARL3, ART3, ART4, ASAH2, ASIP, ASPH, ASPN, ATF6B, ATP1B2, AZU1, B3GALT6, B3GAT3, B3GLCT, B3GNT8, B4GALT2, B4GALT6, BCAN, BCHE, BDNF, BOC, BPI, BPIFA2, BPIFB1, BPNT2, BST1, BTD, BTNL8, C1QC, C1QL1, C1QTNF3, C1QTNF5, C1R, C1RL, C2, C3, C4BPA, C5, C7, C8G, C9, CA1, CA10, CA3, CA6, CA8, CACNA2D3, CALCOCO2, CAPG, CAT, CBLN1, CBR1, CBR3, CCDC126, CCL14, CCL15, CCL16, CCL17, CCL18, CCL21, CCL23, CCL25, CCL27, CCL3, CCL3L1, CCL4L1, CCL5, CCL7, CCL8, CCN2, CCN4, CCN5, CD109, CD14, CD177, CD200, CD200R1, CD209, CD274, CD300A, CD300E, CD33, CD48, CD55, CD59, CD5L, CD7, CD8A, CDCP1, CDH11, CDNF, CDON, CEL, CFB, CFH, CFHR1, CFHR4, CFHR5, CFI, CHGA, CHI3L1, CHI3L2, CHIT1, CHL1, CHRDL2, CHST1, CHST11, CHST12, CHST9, CKM, CLEC12A, CLEC1B, CLEC3B, CLEC4C, CLIC5, CLMP, CLN5, CLPS, CNDP1, CNP, CNTFR, CNTN1, CNTN2, CNTN4, CNTN5, CNTNAP2, COCH, COL11A2, COL15A1, COL18A1, COL6A1, COLEC11, COLEC12, CPA4, CPB1, CPB2, CPNE1, CPQ, CPXM1, CPZ, CREB3L4, CREG1, CRELD1, CRHBP, CRIPTO, CRISP2, CRLF1, CROT, CRP, CRTAC1, CRTAM, CRYZ, CSGALNACT2, CSK, CST1, CST2, CST3, CST4, CST5, CST7, CTRB1, CTRB2, CTSB, CTSC, CTSD, CTSF, CTSH, CTSS, CTSZ, CXCL11, CXCL16, CXCL5, CYB5D2, CYTL1, DBNL, DCBLD2, DEFB1, DKK1, DKK2, DKK3, DLK1, DNAJB11, DNER, DPEP1, DPP7, DPT, DSG2, DUT, DYNLL2, EBI3, ECH1, ECM1, EDAR, EFEMP1, EGF, EMILIN3, ENDOU, ENG, ENPP5, ENPP7, ENTPD1, ENTPD5, EPHA1, EPHB2, EPHB6, ERAP1, ERAP2, ESAM, EVA1C, F11, F13B, F7, FABP1, FAH, FAM151A, FAM171B, FAM177A1, FAM3B, FAM3D, FAS, FCGR2A, FCGR2B, FCGR3B, FCN1, FCN2, FCN3, FCRL1, FCRL3, FCRL4, FETUB, FGF7, FGFBP3, FGFR3, FGL1, FHIT, FKBP7, FLRT2, FLRT3, FLT4, FMOD, FN1, FOLH1, FRZB, FSTL1, FTCD, FUT3, FUT5, FUT8, GAA, GABARAPL2, GALNT16, GDF15, GDI2, GFRA1, GFRA2, GFRAL, GGH, GHR, GKN2, GLCE, GLO1, GLTPD2, GNLY, GNMT, GNPNAT1, GNPTG, GOLM1, GP1BA, GP6, GPC5, GPNMB, GRAMD1C, GSN, GSTM3, GSTO1, GXYLT1, GZMB, H6PD, HAVCR1, HAVCR2, HBZ, HDGF, HDHD2, HGFAC, HIBCH, HP, HPSE, HRG, HSD17B14, HSP90B1, HSPA1A, HSPB1, ICAM1, ICAM5, ICOSLG, IDUA, IFNAR1, IFNLR1, IGDCC4, IGF2R, IGFBP3, IGFBP5, IGFBP7, IGFLR1, IGLL1, IL10RB, IL11RA, IL12B, IL12RB2, IL15RA, IL16, IL17RD, IL18R1, IL1R1, IL1R2, IL1RAP, IL23R, IL27RA, IL33R, IL36R, IL5RA, IL6R, IL6ST, IL7, IL7R, INPP5B, ISG15, ISLR2, ITIH1, ITIH2, ITIH3, ITIH5, JAM3, JAML, KDR, KIAA1549L, KIAA2013, KLK10, KLK11, KLK13, KLK14, KLK7, KLK8, KLKB1, KLRB1, KNG1, KYNU, LAG3, LAMC2, LBP, LCT, LEAP2, LECT2, LEPR, LGALS2, LGALS3, LGALS3BP, LGALS4, LGALS9, LGMN, LHB, LILRA3, LILRA4, LILRA5, LILRA6, LILRB1, LILRB2, LILRB5, LIPN, LMAN2L, LMNB1, LPO, LRIG3, LRP11, LRP12, LRP8, LRRC15, LRRC4C, LSAMP, LTF, LY9, LYVE1, LYZ, MAN1A2, MAN1C1, MAN2B2, MANBA, MANEA, MANF, MANSC1, MANSC4, MAPK13, MASP1, MATN4, MBL2, MDH1, METTL24, MFAP2, MFGE8, MGAT4B, MGP, MIA, MICA, MICB, MIF, MINPP1, MLN, MMP1, MMP10, MMP12, MMP3, MMP7, MMP8, MMP9, MPO, MSMB, MST1, MTHFS, MXRA7, NAAA, NADK, NAGK, NAGPA, NCAM1, NCAM2, NCR1, NCR3, NEGR1, NELL1, NEO1, NFASC, NID1, NID2, NLGN2, NMB, NME2, NPNT, NPPB, NPTX1, NPTXR, NPW, NQO1, NQO2, NRP1, NRXN3, NT5C, NTM, NTN1, NTN4, NTNG1, NTRK3, NUDT9, OAF, OBP2B, OLA1, OLFM1, OLFM2, OSCAR, OXT, PAM, PCBD1, PCDH9, PCOLCE, PCOLCE2, PCSK1, PCSK7, PCYOX1, PDCD1LG2, PDCD5, PDGFD, PDGFRB, PDIA3, PDIA5, PDLIM4, PDXK, PEAR1, PEBP1, PENK, PF4V1, PGLYRP1, PGLYRP2, PI3, PILRA, PIP, PKDCC, PLA2G2A, PLAT, PLAU, PLAUR, PLEKHA7, PLG, PLXNA1, PLXNB2, PLXNC1, PMEL, PNLIPRP1, PNLIPRP2, PNP, POFUT1, POFUT3, POGLUT1, POGLUT3, POMGNT2, POSTN, PPID, PPIL1, PPT1, PRCP, PRDX6, PREP, PROC, PROK2, PRSS22, PRSS57, PSAP, PSAPL1, PSG3, PSG4, PSG5, PSMB1, PTGDS, PTGFRN, PTGR1, PTPRU, PXDN, PYY, PZP, QDPR, QPCT, QPCTL, QSOX1, RAB6B, RARRES1, RARRES2, RBP4, RECQL, REG1A, REG3G, REG4, RELT, RET, RGMA, RIDA, RNASE1, RNASE2, RNASE3, RNASE4, RNASE6, RNPEP, ROR1, RPN1, RRM2B, RSPO3, RSPO4, RTN4R, S100A12, S100A7, SAA1, SCARA5, SCARF1, SCG3, SCUBE1, SECTM1, SELL, SELP, SELPLG, SEMA3E, SEMA3G, SEMA4C, SEMA4D, SEMA5A, SERPINA1, SERPINA10, SERPINA11, SERPINA12, SERPINA3, SERPINA4, SERPINE2, SERPINF1, SERPING1, SFRP4, SFTPB, SHANK3, SHBG, SHMT1, SIGLEC12, SIGLEC14, SIGLEC6, SIGLEC7, SIGLEC9, SIRPA, SIRPB1, SIRPG, SLAMF7, SLITRK3, SMOC1, SMPD1, SMPDL3A, SNCA, SOD3, SPARCL1, SPATA20, SPINK1, SPINK2, SPINK5, SPINK6, SPINT2, SPINT3, SPOCK2, SPOCK3, SPON1, SPON2, ST3GAL1, ST3GAL6, SULT2A1, SVEP1, SWAP70, SYT11, TAPBP, TAPBPL, TBCE, TCN1, TCN2, TEK, TF, TFF1, TGFB1, TGFBI, THBS2, THBS4, TIE1, TIMP2, TIMP3, TIMP4, TIRAP, TMEM106B, TMEM132A, TMEM132C, TMEM132D, TMEM190, TNC, TNFAIP6, TNFRSF10B, TNFRSF11A, TNFRSF19, TNFRSF6B, TNFSF12, TNFSF14, TNXB, TPI1, TPSAB1, TPST1, TPST2, TREM1, TREM2, TREML1, TREML2, TXNDC15, TXNDC5, TYMP, TYRO3, UBASH3B, UGT1A6, ULBP3, UNC5C, UNC5D, UROS, UST, UXS1, VAV1, VEGFA, VEGFC, VIT, VSIR, VWA2, VWC2, VWF, WARS1, WFDC1, WFDC5, WFIKKN1, WFIKKN2, XXYLT1, YWHAB, ZG16B
